Paper: PMC12703169
Source: Rummagene, which extracts columns of genes from supplementary tables. Genes are given as human symbols even where the study used another organism, and not in the table's order.

Column: main.nxml-Table_1-F508del_F508del
Genes (9): ALOX15, CDH26, CDH6, DPP4, SERPINB10, SERPINB2, SERPINB4, SLC26A4, SPDEF

Column: main.nxml-Table_1-Unnamed_3
Genes (9): ALOX15, C1QTNF1, CDH26, DPP4, NOS2, SERPINB10, SERPINB2, SERPINB4, SLC26A4
